Source: Rummagene, which extracts columns of genes from supplementary tables. Genes are given as human symbols even where the study used another organism, and not in the table's order.

Genes (6): SOX2, POU5F1, RUNX2, GAPDH, SOX9, NANOG
Column: micromachines-09-00607.nxml--Gene
Caption: RUNX2 were examined. The TaqMan® gene expression assays were used and are listed in **Table 2**  TaqMan® gene expression assaysGAPDHNANOGSOX2OCT4SOX9PPAR-γRUNX2

Paper: PMC6267491
